Paper: PMC8604812
Gene lists read by software from the paper's tables and supplementary files (Rummagene). Names were converted to human gene symbols, whatever the organism studied; row order is not kept.

Column: mmc4.xlsx-6His-Gene_names; mmc4.xlsx-6His-Gene_names_1
Caption: Supplemental File S3
Genes (1485): ZFAT, VIM, PSIP1, DOCK4, USP42, VARS2, TGFBRAP1, ZNF28, EHMT2, CHAMP1, WDFY2, ALMS1, PES1, SF3A2, SEC31A, DGKQ, PPP1R10, RPP40, NFRKB, RNPS1, LIMD1, MMP15, TMEM214, TNPO1, ZNF121, ADAMTS12, ANK2, PDCD11, GALT, NUP205, CLK4, STOM, YIPF3, KRT9, TMEM161A, ACTN1, NOC3L, CDC50A, ERH, GLT8D2, ZNF710, GJA1, TMX1, BPHL, MOGS, ZSWIM1, ORC3, FBXO11, PPIA, RAB13, PIPOX, ADAMTS16, EPHA1, APMAP, NHS, GREB1, KANSL1, ZNF384, EMD, MALT1, SARDH, FBXL18, MAPK8IP3, HNRNPK, ZFP90, ZNF496, CLTC, NOM1, EXOC4, SENP1, ZNF691, NDUFAF6, DNAJC5, EEF2K, ATP6AP1, ZNF16, ZNF551, ZDHHC13, TNKS2, CDKL5, MYH9, PRKAA1, KLHL11, DMXL1, RAB2A, FBXO21, METAP1, PHF6, ZNF106, CEP170, ZNF655, SPAG9, MARS2, SNX18, NDUFS2, ARHGEF7, ANKS1A, CPD, NDC1, USP13, ZNF773, OSBPL2, GOSR1, SMARCA5, RCOR2, PIGS, NUP133, ELAC2, CPSF7, PSMD3, GNE, ZNF34, TTI1, JARID2, FAR1, EIF4ENIF1, PLOD1, HNRNPA2B1, TRMT1L, FAM76B, UTP4, DNAAF5, DCPH1, TCF7L1, TASOR2, TONSL, DKC1, PKP2, ANK3, RAB10, SON, VPS35, KIF18A, NOC4L, P4HB, DDB1, SEC61B, ZNF462, DVL3, MYH10, CBX4, SPEN, LAMB2, SLC30A7, ATXN2, OGDHL, RANBP2, NDUFS6, ALDOA, ZFY, ZNF66, UTY, RANBP9, RPS17, RACK1, NPM1, ATP1A1, ZBTB7B, MDH2, ZNF146, DYNC1H1, GTF2I, EPB41L5, MFF, SPP1, NCAPD2, PPP6R3, ZNF484, PCBP2, KPNA2, PRPF40A, SMAD4, ABHD12, RHOT2, RAB11B, IFT140, TMLHE, GALNT7, WDR43, LAMP1, INO80D, PFN1, NFKB2, TRRAP, ZBTB2, ZNF263, CHD2, CBLB, EPHX1, TUBGCP6, SMARCC1, NUP155, DLG5, KDM6A, MYO18A, NUAK2, SLC39A14, RARS1, ABCD3, STT3B, SLC39A10, SF3B1, ARID2, EMC1, CCT7, SEC16A, ZNF101, GPS2, PUM3, ARFGEF1, ATP6V1H, TMEM43, ZSCAN10, CPT1A, ITPR3, ZFP36L2, CYB5R3, WDR59, BRCC3, CPOX, TMEM33, XRCC6, SIK3, HNRNPH1, HEATR1, GAPDH, HAGH, SYNGAP1, ANK1, CALU, ZNF613, TFRC, PIKFYVE, CEBPZ, MCU, NUP188, PRPF40B, EXD2, TLR1, RTN4, TCF3, ZNF280D, WDR62, PARP12, PTK7, ZNF317, CAMK2D, HLA-A, TFAP2C, ALG1, RBMX, NSDHL, SLC4A7, ZNF625, ATP5F1B, RPL7, PALD1, TKT, ZMYM4, DDOST, VPS39, SOD2, ZNF776, CHD7, ZNF416, CCNT2, EFTUD2, NID2, PLRG1, TNRC18, ATL3, SAFB, OTUB1, HK1, RDH11, MORF4L1, TRIM33, ERLEC1, GZF1, RPS8, QTRT2, NCKIPSD, VPS41, RPS11, TM9SF3, DDX18, WDR36, PRDX3, NEK1, HDLBP, TOP2A, ATN1, PRPF19, DDB2, UGT8, GPATCH2, DDX1, AQR, PTPN23, TAF4, IPO5, E4F1, RECQL4, GLS2, ATP5PB, TBL3, DNAJB14, CLK3, AUP1, CCNL1, CHERP, MYL6, ZNF646, ATP5MG, ARHGAP32, C1orf35, ARHGAP35, SCARB2, GEMIN4, NUP43, SHMT2, IGF2BP2, KIAA1217, GLG1, NAA40, PSMD1, RAB3GAP2, GLI1, CLSTN1, ZNF628, ZNF667, CAV1, SF1, PLEKHG4B, AAAS, TAOK3, CECR2, TMX2, HMGN1, RAB1A, SALL2, CKAP4, TBCCD1, TAF2, XRN1, DOCK7, MLEC, RNF31, CBL, AFG1L, NDUFB3, SDHA, SLC3A2, SCLY, APP, HIP1R, HDAC5, FASTKD2, MYG1, VPS52, ZNF616, LONP1, COL18A1, BCAP31, ING3, YY2, TUBB4B, LARS2, TIMELESS, UBR2, ZNF8, HDAC3, PMPCA, SPTLC2, AGPS, ZNF408, EML4, NDUFB11, ZMIZ1, ZNF57, C2orf69, ZNF398, SPCS3, TAB2, ELOA, LPP, TMEM131, PDP2, SDF2, WDR6, RPS4X, FASN, SIN3A, MGA, CNOT3, SLC25A3, ATP1B3, EIF3E, TRIM24, FOXJ3, MKI67, STIM1, TRA2A, FIZ1, ACOT8, SCD, ADAM10, FBL, RERE, PGM3, PTBP3, COX4I1, THRAP3, BCAM, HINT1, MTCH1, HSP90AB1, DNMT3B, MTMR3, MATR3, PRKCI, SLC4A2, GLYR1, HMOX1, XPO4, TET1, ZFYVE26, ACTG1, PHIP, C1QBP, RAB11FIP5, ZNF84, USP34, FBRSL1, USO1, NARS2, PTBP1, ZFP37, LGMN, SMPDL3B, ZNF609, USP39, HIC2, INTS5, TNPO2, CAPN5, FBRS, RTN3, ADNP, FAF2, CCNK, TUBA1B, SELENOT, WDR1, AMIGO3, EEF1G, PFAS, TUBGCP4, HM13, TIA1, ARID1B, TM9SF2, DHX9, MGST3, TOR4A, PISD, RNF111, GNPTAB, DDX5, F11R, GANAB, MAPKAPK3, ZNF649, SAFB2, ACIN1, XRCC5, CLASP1, GNAI3, CTBP1, SMCHD1, TAOK1, TENT2, ZNF608, ERP29, CHD1, L3MBTL2, ZNF805, ACTN4, RICTOR, ORC5, OGDH, SNAP23, CNDP2, ZFX, ZNF417, RPL8, LCMT2, ZNF737, ZNF808, TMBIM6, ATIC, TRIO, FAM3C, DUSP11, NUCLEOLIN, PAXIP1, RPL10, TNKS, GEMIN8, SLC25A5, TUBB2B, TRAM1, ATP5IF1, STT3A, ZNF687, SSR1, LMAN2, PKM, NFXL1, ARHGEF5, IARS1, AP2A1, PRDM15, RBM25, DEGS1, SGSH, YTHDC1, USP9X, APTX, ZNF174, ERC2, NCKAP1, VPS18, EML3, NFX1, VRTN, RCN3, POT1, UBAP2, ANKFY1, ZSCAN21, SLC2A1, ZNF574, ZMYND8, DROSHA, ZW10, GTF2A1, POLR1G, ZNF281, CPSF2, MAN2A1, MCM2, ZNF721, ZNF813, ZNF652, KRT1, ZBTB35, ZNF567, TTC38, ATXN7, IQGAP1, PTPN13, ZNF518A, RPS7, ENO1, ZNF845, LETM1, TNS3, ACSF3, AP4M1, SMAD5, H1-3, SNIP1, RAB7A, LMNA, SH2B2, ZNF707, DHTKD1, ZKSCAN7, RANGAP1, NFATC3, AGPAT5, TLE1, ARHGEF16, FAM162A, CYB5A, TUFM, QSOX2, RBM33, RIPK2, ZNF43, ZFP62, PLCD1, NBR1, PHB1, ABCF2, GEMIN5, AFF1, HEPH, FANCD2, DAPK1, CHD4, FADS1, BCKDK, ATXN2L, PRDX6, PLAA, HNRNPU, HDAC4, SPCS2, TEAD4, POR, PARP1, NLGN4Y, GBF1, ZNF362, MTCL1, HSD17B12, TLE3, COPS3, RAVER2, CTTN, EXOSC10, CANX, SLC7A5, IDE, SAMHD1, ZMYM2, PRMT7, TM9SF4, QSER1, RAF1, VDAC2, HSP90B1, ZNF219, ZNF562, CDH3, FAM120A, LDHB, TXNDC5, FOXRED2, ZNF407, ABLIM1, MACF1, TCF20, CIRSR, UPF2, DSG2, PRKCSH, CDC20, TECR, CLPTM1, TOR1AIP2, XPOT, CLUH, TOP1, CRYZL1, ERP44, APLP2, SDAD1, PWP2, NES, IARS2, FADS2, ATL2, CNN1, KNOP1, MLLT10, APAF1, NCAPD3, LTBP1, SLTM, TMED9, SF3B4, EIF3C, CDK12, ANOS1, DHRS7, FAM120C, ZBTB9, MTMR6, MSMO1, GOSR2, PNPLA6, CNOT1, CS, HDAC7, DAP3, INTS13, PHYH, RPL6, TTN, EPB41L4B, PAFAH1B1, CPSF1, ZSCAN26, ZNF320, TTC17, HNRNPM, ARHGEF10, STIL, SHROOM2, SPCS1, SMG7, KHDRBS1, GPX8, EOGT, ZNF335, ZNF711, AP2B1, HUWE1, SAP130, MAD2L2, MAP4K4, SMAD1, MTDH, NUP107, P4HTM, PLTP, CXADR, RPN2, RPAP1, HSPE1, PAK1IP1, H2AZ1, ZNF358, ZNF814, MAP4K2, OSTC, CCDC85C, RIF1, SMARCC2, FAM124A, EIF4G1, DLD, MAN2C1, WDFY1, RPLP2, IQGAP3, USP7, HSPD1, CYP2S1, IQSEC1, PODXL, G3BP1, DHX15, AASS, FHL3, FRMD4A, DDX42, HYOU1, ZNF761, ILF2, YY1, RPL4, VCL, GRB10, ZNF597, FLNB, ZFP82, ZNF730, KIAA1958, LMNB1, CAMK2G, USP54, ATG2A, STIM2, IFIT5, COPB2, RUNX1T1, KRT8, CITED2, ARPC2, INTS15, PABPC1, FARP1, ETV6, ZNF486, POC1A, NUP210, ACTR2, TMED10, CALR, KLHDC3, LRRC59, DCAF13, TBC1D17, RPN1, HNRNPC, HRC, PGK1, PTAR1, DCAF8, FHIT, LACTB2, TDP1, AXIN2, PDIA3, TBCD, CYB5B, PTRHD1, NOTCH2, SHROOM4, THOP1, DIS3, ZNF451, NOC2L, TMCO1, PSAP, H3C15, HELLS, CDC42, GBE1, RABEPK, ADNP2, SATB2, RPS6, PRPF8, RPS2, WDR3, ZC3HAV1, GOLIM4, EPPK1, RPS12, HSPA8, RANBP10, TUBB, LRRC4B, CSNK2A2, CCSER2, INPP5A, ATP1B1, PITRM1, PEG10, NLGN4X, GPATCH8, IPO7, FKBP14, PGD, BEND3, BKGD, TSLIG3A, MMP14, CTSC, SUN1, EIPR1, YLPM1, KTN1, FAM193A, SEC61G, KPNB1, SNRNP200, MCFD2, ARF1, WDHD1, VAPB, CAT, TRA2B, ERGIC3, DYNC1I2, ZNF227, ZNF264, GRN, ZMPSTE24, UBAP2L, ZNF235, ZCCHC14, ZFYVE1, ZNF250, LOXL2, SEC63, DNAJC10, EP300, ZBTB24, OSBPL10, IRS1, VPS11, ZNF93, ITGB1, UBN1, SALL1, NOP56, MDN1, DHX30, RRP12, AP3D1, BNC2, PCBP1, PUM1, SLC16A1, FAM193B, GALNT3, PDE12, RPL11, VAC14, NOP58, NCSTN, COX6A1, UQCRC2, WDR18, LRPAP1, DOCK9, DCPS, ALPL, CERS2, MAU2, CBS, ELOVL5, MTOR, ALDH3A2, RPL27A, ERMP1, ZNF532, RPL9, UBA1, CCDC47, VAPA, MAN1B1, GSE1, ELP1, PRSS8, RRP1B, PC, RLF, NDUFA9, IRS2, UGT3A2, ATP6AP2, AMOT, NCLN, ARSL, LRPPRC, TOP2B, AMPD2, DARS1, FDFT1, LPCAT1, STAG2, HNRNPF, CSDE1, HAUS6, HDAC6, ABTB3, GOLM1, ZNF566, UTP20, OAT, CDK11A, RPL13, PDIA4, GAA, SLC2A3, ZIC2, AFF4, PARD6B, IPO9, GMPS, KIF1A, ZC3H13, ZNF316, FOXJ2, ALDH18A1, FAM222B, ASPH, DPPA4, NOL11, ZNF726, DPP9, PELP1, LIMK1, LMAN1, HSP90AA1, GLI2, AFG3L2, EMC3, PAM, MAP4K3, GCN1, HDAC2, VPS29, RIOK2, SF3B3, FASTKD4, DNMT3A, C1GALT1C1, CDK8, COPZ1, ZNF493, TMED4, ZNF76, SDF2L1, DDX17, PDIA6, LARS1, ALG13, BMP2K, SLC30A1, GCLC, HNRNPL, FUS, BPTF, VDAC1, LRBA, AXIN1, SERBP1, LRCH1, ZNF460, INTS11, SALL3, CHD8, CCT2, MOV10, ZNF85, CIP2A, RBAK, GLE1, PLOD3, RAPGEF6, ZNF611, IPO4, REEP5, SFPQ, POLRMT, ZNF598, LIMD2, RAVER1, BRD4, RSL1D1, REST, KMT2E, CARM1, ZSCAN12, RBM27, CTH, EIF2AK1, NELFB, ZNF681, NCBP1, FARS2, EMC8, PIAS1, SSR4, CD9, TEX10, LEMD3, RPL21, NUP93, LBR, NCAPG2, BCLAF1, LATS2, SEMA6A, ZNF142, FANCI, LAMC1, ZNF318, OBSL1, TOPORS, POU3F1, NOLC1, SV2A, AP1G2, TCF4, RPRD2, UBALD1, DYRK1A, GALNT2, GPI, GPC4, CLK2, PDS5A, RMP64, ITM2C, GRB7, PLD3, MSH6, COPA, ACSL3, TMEM165, RPS3A, ZNF184, DHCR7, PIGK, ZNF239, OSBPL11, TRAP1, CCDC88C, LSG1, ADISSP, FIP1L1, SURF4, GRSF1, SETD1B, LEMD2, PCID2, CBLL1, VMP1, PRP4K, SYVN1, PDP1, COBL, ERGIC2, RBBP4, ITPRID1, MAZ, XPO5, ZNF865, RPS16, TSC22D1, CCNT1, NUFIP2, TCF12, ILF3, DMXL2, PSMD14, VAMP8, AGO2, ZSWIM8, SPTBN1, ZNF445, ZSCAN25, SRPRB, SOWAHC, RPL5, ANGEL2, PITHD1, CHPF, AMT, TP53BP1, CASK, LSS, POMK, PNN, RPL7A, TCOF1, RPL10A, ZNF280C, ZNF607, ZNF587B, CUL2, FTH1, ZNF430, HELZ, PHLDA1, ZNF777, NUP160, MICAL1, FHIP2A, SPTLC1, ZNF592, FADS3, CLU, RBBP7, STON2, STC2, JMJD1C, FREM2, HACD3, HACL2, NUP98, RBM7, PTPN14, GTF3C4, CEMIP2, ZNF423, CPSF3, WDR75, EML1, GLDC, ZNF90, CACHD1, PPIB, SERPINH1, DBN1, CAPRIN1, MRPS5, ZBTB43, DNAJB12, PHF21A, AUTS2, TSC1, RRBP1, GPBP1L1, CCAR2, SEC11A, STAMBP, MAPKAPK5, ARMC6, ZNF614, RREB1, GAK, USP22, THOC2, MMS19, ZNF195, ATP2A2, PBXIP1, NSMAF, TAPBP, SPINT1, ATP13A1, RNF213, SEC13, ASCC3, ADPGK, CCT5, MEPCE, ATP5F1A, ZNF107, ZNF432, STX6, VAT1, KLHDC2, RPUSD4, GALNT1, MIB1, RPL3, BMS1, NOL6, GTF3C2, SUPT16H, ANKRD50, NOP2, EHMT1, PRMT5, UTP18, ORC2, NSUN2, TTLL12, RPL18, CAND1, NDUFB8, EIF3L, TMPO, PRKDC, SGPL1, ZNF141, CASZ1, CKAP5, PGRMC1, ANKRD28, ADAMTS7, AP1M1, ZNF100, FNDC3B, TMX3, TBC1D15, TOR2A, GOPC, TRIM28, ZNF253, FBXO38, BRD8, PHF3, NONO, RBM15B, ZNF888, DAD1, ZNF644, ZIC3, H4C1, LSR, MAPK6, AGTPBP1, PIK3R4, SUMO2, CCT8, GATC, RTCB, RPL15, PBRM1, PTGIS, ABCB7, NAT10, TRIM71, SALL4, MBD1, RBBP6, ZNF595, CSE1L, ZNF850, WAC, QPCTL, OXA1L, ESYT1, MT-CO2, RSBN1, TMED2, GGCX, FASTKD5, ZNF708, BCLAF3, ASNS, PSMD6, RCN1, STXBP2, MAVS, ZNF331, DSC2, ARID3A, RPS6KA1, MRPL37, H1-5, AKAP8, SOD1, OSBP, IQSEC2, POGZ, FAT1, CYP51A1, ANAPC1, WDR33, POP1, FLNC, L3MBTL3, PDS5B, NOP14, ZMYM3, PCSK9, SEC22B, SLC25A4, ZBTB40, JPH1, HLA-C, RPL19, CYC1, PRDX1, CA14, DGCR2, BRPF1, DNAJC16, PLD2, MT-CO3, TIMM44, DDX21, NBAS, ZNF3, SIN3B, PHGDH, RAN, PRICKLE3, EPCAM, WDR7, ATG9A, ZNF91, COPB1, HECW1, RPS3, GTPBP4, SCAMP1, CYCS, SLC1A5, LIN28A, KRT18, FOCAD, ARL6IP5, PRDM14, CTIF, ZNF14, EXOC6B, TXNDC12, ZMYND11, RPL23A, L1TD1, FRAS1, REPIN1, PXDN, PDE5A, HELZ2, SPTAN1, CNOT11, DDX39B, DEK, MNT, CTNNB1, GRK2, EEF2, CCT4, ZNF7, OSBPL3, IMMT, DOCK6, ETFDH, PRPF38A, MTCH2, RPL29, FLNA, D2HGDH, TCF7L2, TSN, MCM4, TJP1, SEC61A1, HSPA5, TTI2, NUP37, H1-1, CTCF, RPS18, COQ6, RAB34, STRN4, POLDIP2, DHCR24, CREBBP, METTL17, SEMA6B, HSPG2, DAG1, TNPO3, PTMA, ADSL, ERAP1, KDM3B, XPO1, ZIK1, MIER3, PPP1R8, RBM12B, NDUFB6, B4GALT4, PLEC, ZBTB39, OSGEPL1, C1GALT1, VGF, TTF2, SACM1L, SMPD4, CARS2, NUCB1, NT5C2, ZNF205, HSPA9, MED23, UBR4, BRWD1, RAI14, MEAK7, HNRNPA3, YME1L1, IFITM3, MRS2, NCOR2, ZNF692, NUP85, ZNF578, MARF1, SLC39A7, ZNF615, ATP5PO, BSG, KARS1, HPS3, IMP4, G3BP2, CA2, SLC39A6, TP53I11, GTF3C3, OGT, MTPAP, GLMN, BIRC6, OPLAH, POLE, MCAT, ZNF202, GLI3, PHF20, RRP1, ZNF552, RASGRP2, ZNF143, MYBBP1A, ZNF483, WIZ, CAD, MECP2, ERBB2, CDH1, TWF1, BAZ1B, AP2S1, ZNF226

Column: mmc4.xlsx-GGK-Gene_names
Caption: Supplemental File S3
Genes (416): HMG20B, TRIM28, BOP1, POLR1G, ZNF567, LAS1L, TOP2A, CBX3, NOL8, NOP2, NOP16, EIF4A3, NSD1, MACF1, GLIS2, ZNF292, UTP14A, KAT6B, HNRNPC, SETDB1, SYNE2, RRS1, MBTD1, L3MBTL2, ZNF106, KCTD1, ZNF174, TCF20, SRSF1, PPIG, BRIX1, ILF3, PRP4K, SALL4, RPL6, HOMEZ, ZNF362, EBNA1BP2, CBX1, MGA, RPL7, GATAD2B, SUPT16H, SMAD4, EHMT2, RAD18, DDX50, CDCA7L, H2BC15, SP3, ALDH1A3, DENND5B, NAIP, TNRC18, ZNF592, RPS17, HMGXB4, MDC1, EXOSC10, GTF2IRD1, BNC2, DDX19A, ZMIZ1, SURF6, NHP2, BRCA2, RSF1, UTP3, ATRX, RBM25, RPS18, REST, TPX2, DIDO1, GJA1, ZNF282, ESRRA, ZNF646, CAPN6, VPS13D, PIAS3, RPL26, ZNF777, WDR43, KMT2C, MYBBP1A, PPHLN1, MORC2, RBM8A, ZNF462, SUMO3, MPHOSPH6, DKC1, HDX, ZNF644, TOP1, GNL3, SWAP70, ZBTB1, SALL1, XPC, HMGN5, H1-2, RPL34, KMT2A, ZNF451, DDX21, BCLAF1, CHD4, NUP153, TRPS1, FAM81B, DNTTIP2, TOPORS, RESF1, BPTF, HDLBP, GATAD2A, PROKR1, ZSCAN10, TP53BP1, ANKRD30A, CDCA7, CDC5L, ZBTB25, DDX18, BRD8, CHD9, GLYR1, WIZ, KHDRBS1, FAT2, PIAS2, BAZ1A, NOL10, BCL11A, CCAR1, ZBTB10, EPC2, C1D, H1-4, PNN, ZNF423, CBX5, H2BC5, ZBTB44, JMJD1C, MORC3, U2SURP, SAFB2, PHF21A, ZMYM4, FKBP15, NOP58, ZBTB5, NEBL, UTP15, SF3B1, NFIL3, PES1, FLNA, RLF, DPF2, EFTUD2, MITF, SP1, HNRNPA3, YEATS2, DPPA2, CBX2, ZBTB26, NPM1, TRIM24, TADA3, H2BC13, SON, ZKSCAN2, CDH7, DNM1, GNL2, RBBP6, SUPT3H, SALL2, NKTR, HSPA8, BRMS1L, MAFG, USP36, SRBD1, ZNF12, NOP56, MCRS1, ZNF212, HNRNPK, THRAP3, TFPT, PSIP1, GNL3L, SART1, THADA, FIP1L1, ZBTB21, THAP11, ZNF770, LCOR, PHYHIP, NPIPB2, BEND3, THOC1, KDM5B, DST, BMS1, ZNF532, DDX54, YY1AP1, SAP130, SMARCC2, RREB1, H2BC14, SMCHD1, RCOR2, SUMO2, MAPK7, DDX24, MPHOSPH10, TRIM33, NAT10, HNRNPL, ZNF189, ZMYM2, UACA, POGK, TOP2B, RAI2, KMT2D, ZFP42, CEBPZ, PCGF6, RPL29, SRRM1, RANBP2, MYB, KDM1A, ZNF335, ZNF597, BRD7, RNPS1, ING3, TCOF1, ZNF608, RANBP1, SCML2, MAK16, TASOR2, INTS12, NOL7, DNMT3B, ZBTB4, MACROH2A1, ZNF18, DGCR8, MARCHF10, RUVBL2, HSF2, PHF12, SALL3, ZMYM6, VRTN, SUPT7L, DYNLL2, ZBTB17, KRI1, MKI67, DNAH7, SLITRK6, MATR3, EZH2, SMARCB1, ZNF263, GON4L, HDAC2, ZNF518A, ARID4A, NCOA2, ARID3A, DNMT3A, ZMYM1, ZBTB2, KMT5B, NOLC1, HNRNPR, SAFB, PHF10, KNOP1, SIX4, FSBP, ZNF92, MSANTD4, HMGA1, KCTD15, MIDEAS, SMARCC1, ZBTB12, BRD4, RBM22, SNRPD2, CTCF, NIFK, SLC25A15, PARP1, PRDM1, ZNF143, EPC1, PRPF40A, ZFP62, PRDM14, EPHA5, AHSP, MBD1, DMAP1, SUZ12, ZDHHC11B, NFRKB, EHMT1, PHIP, TCP11L1, ACIN1, PDCD11, RPL13, ADNP, PREX2, ZNF579, PACSIN1, CDCA8, POLR3D, LMNB1, JARID2, RSL24D1, MSANTD3, FAT3, SMARCE1, KDM2B, ZNF652, UBE2I, ZKSCAN4, RPL4, NACC1, YJU2, ZMYND8, ZNF205, ETV6, NDRG2, HNRNPM, RANGAP1, ZNF280C, HNRNPA1, ZBTB9, PRPF40B, TET1, ZNF687, CHD1, RIF1, EXOSC9, ZBED1, ZNF444, RPL7A, WDR12, ZC3H13, RRP15, RSL1D1, ZMYM3, ZNF202, SUMO1, TCEA1, RPL10A, BLM, ZNF296, ARID2, SAP18, TFAP2C, SYMPK, PML, ZNF326, RAD21, GTF2I, MRPS15, MSL2, SRRM2, UBA2, LMNB2, ZNF711, USP39, TET3, ZNF318, ZNF148, PIAS1, PCF11, DYNLL1, TVP23A, PBRM1, CDCA2, ZNF445, WDR33, ARL14EP, ABHD12B, ZNF431, BAZ1B, H2AX, RPL7L1, POGZ, PFN1, ZBTB37, ZSCAN25, ADNP2, ZNF24, ZBTB11
